Paper: PMC11005702
Source: Rummagene, which extracts columns of genes from supplementary tables. Genes are given as human symbols even where the study used another organism, and not in the table's order.

Column: ADVS-11-2308115-s003.xlsx-Trans_feature-Gene_Name
Genes (1489): DDX20 URB1 EIF5A2 PABPC3 NIP7 GEMIN8 EIF2AK3 R3HDM1 PCF11 RNPS1 PRPF18 DIS3 NUFIP2 RPL9 NCBP1 RC3H2 RPL38 RPL31 SNRPB U2SURP CPSF3 YTHDF1 TFB2M TDRD12 ADAD1 TRMT1L LSM12 GRWD1 JAKMIP1 MRTO4 MAEL BOLL EIF4G3 RUVBL2 MRPL33 MRPL24 NSRP1 MTERF4 RBM10 EIF4B RBM4 RPL26 MRPL3 RPS29 MAGOHB MRPL57 RPL13 MARF1 RPL34 MTFMT INTS9 UNK RANBP2 RBBP6 SRP19 INTS6L THUMPD2 MRPS25 DENR DDX47 RBM42 CNOT8 DAZ4 HNRNPLL HENMT1 MRPL40 RPLP2 PTRHD1 PRPF39 GTPBP2 ZC3H13 ACO1 RARS2 TYW1 SAMD4A SMN2 URM1 DNTTIP2 NOP16 PIWIL3 SF3A3 CALR3 RPS10 ANG NOM1 MRPS11 RPL4 UHMK1 FBL SRSF9 CANX LSM7 PTBP2 ERN2 IFIT5 EXOSC5 FIP1L1 TGS1 TFAM RBM25 TNRC6C GEMIN2 NARS2 RPL23 RBM15 DCP2 LSM4 SSB PABPC4L SF3A1 IGF2BP3 LSM1 RPS11 SMG6 CARS1 CPEB3 ZNF638 RNASET2 TCOF1 EXOSC9 MTIF3 ALKBH5 RPS12 KHDRBS3 DDX31 RNASEH2B RAVER1 RPS20 ADARB1 FASTKD4 PARP4 BMS1 ARHGEF28 AGO2 RBMXL3 NUDT16 SYF2 PARP12 ZC3H12D PAIP1 TRMT5 APOBEC3F XPO1 EFL1 TARBP1 LARS1 HNRNPM TSFM EIF3CL RBM28 TTF2 MEX3C RPL39 EEF1A1 SF3B4 DIS3L2 TDRD7 LONP1 ZNHIT6 NOL8 ERI1 GATC RPL27A PURB QKI RPL41 CIRBP SRP68 SRSF12 CSDE1 FAM120B G3BP2 USP10 CNOT2 TXNL4B EIF1AD PUSL1 DDX25 RRP12 SMAD2 TEP1 GTF3A GCFC2 EIF1AX RBM48 RNF113A TBL3 NOP53 ADAT3 NIFK DUSP11 NXF1 HINT3 TRMT61B RBM44 SART1 STN1 MRPL15 CCNT2 RPUSD1 DHX15 TOE1 LSM6 SLTM NYNRIN MTRFR THOC5 ISG20 STRAP TDRD5 HNRNPAB GNL3 EIF3M HARS1 TRIM25 YBX3 SF3B5 MRPL22 MRPL43 NOP9 SMG1 AUH PIWIL4 USB1 RBPMS LUC7L RARS1 SSU72 KAT8 LARP7 SRSF11 MRPL30 EIF4G1 LSM11 TENT4A ZNF598 DUS3L CASC3 MRPL14 TUT7 MRPS33 RSL1D1 SUPT6H GTPBP1 THUMPD3 MTRF1L NR0B1 ZC3H15 HNRNPH2 RNASE2 ZC3H12A PPRC1 SNRPG EIF4E3 PPARGC1A POLR2G RPL7L1 TRMU PTBP3 PABPC1 NPM3 RPF2 DNMT1 MRPL23 DHX30 CLP1 THOC6 MRPL2 DICER1 FUBP1 LSM3 LSM8 MRPL51 CCNT1 MSI2 TFIP11 SECISBP2 ZC3H6 XAB2 SRSF3 RAN XPOT TRUB2 TSLIG3B MRPL44 RPL35A KHDRBS1 DIS3L FASTKD5 RBM23 RBM22 PNO1 RPS17 SRP54 RPS28 PTCD2 RPL36AL POLR2K MRPL54 RBMS3 CSTF1 ZFP36L1 IARS2 PTCD1 SRSF4 RPL28 CLK2 MRPL50 IPO11 PDCD11 TRIM21 INTS2 NCBP2 POLR2L RBM4B INTS11 THRAP3 POLR2D RBM26 SERBP1 RPL18A HNRNPH1 RPS4Y2 CPSF2 TLR8 POLR2I YARS2 ZFP36L2 PRPF4 R3HDM2 NSUN3 ZFC3H1 NSUN6 POP1 EEFSEC SUGP1 DHX38 NAA38 PYM1 YARS1 IGHMBP2 ZNF326 ZCCHC24 RNASE10 SND1 RRP8 CSTF2 MRPL21 UTP3 POP7 DAZL DIMT1 RPL22 ZNF473 MKRN3 PIWIL1 RBFOX1 CARS2 RPP25 TRMT61A IFIT2 RIGI MRPL48 EED IGF2BP2 TNPO3 RPL14 BAZ2A UBA52 TRUB1 APOBEC4 RNASE1 RPL3L WDR5 EIF2AK1 HNRNPA0 MRPL55 PUS7 TDRD10 HABP4 SMG7 CLK1 MRPS6 PURG RRP9 AGO3 EIF5AL1 FASTKD3 RPS24 QRSL1 SPATS2L GSPT1 CNP RPS4Y1 RPL3 XPO4 CNOT7 ZC3H4 RBM39 WDR4 SNRPN ANKHD1 QTRT2 RPL15 PIWIL2 CNOT10 DDX5 RNASEL SMAD6 CWC25 OAS2 KHDRBS2 FARSB CNOT1 FUS RNASE3 RPP30 RPLP0 SNRPD2 MAZ SMAD4 NOB1 RPSA L1TD1 THOC2 RPS15A TIPARP RPL21 REXO4 PUS3 RPL35 MRPL17 FBLL1 SNRPD1 RPS21 EIF4A3 TFB1M RALY MECP2 RBMY1D KRR1 POLR1G DDX53 APOBEC3H TENT2 FXR1 EXOG HDLBP GPATCH1 RRS1 MRPS9 NUDT21 MRPL28 RPL10 NANOS2 PPIL3 EIF2AK2 SNRPE RPL37 HNRNPU PLRG1 FAM120C TYW3 RPUSD4 CELF1 MRPL20 RNASE9 DRG1 RNASE11 NUP42 MRPS30 ILF3 SMAD7 DNAJC17 MRPL47 NOC2L MRPS15 ELAC1 APOBEC2 TOP3B RNASE7 RANBP6 UBTF DDX28 TSR2 THOC3 THOC7 PIN4 IPO9 SRSF7 CNOT11 RRP1 PSPC1 RPLP1 TLR3 DDX49 CELF3 MRPS12 INTS8 NKRF MOV10 SF3A2 RPL37A EXO1 DAP3 RBM17 EEF1A2 ISG20L2 LSM10 DNAAF2 MRM3 MRPL32 RSRC1 LRRC47 XRN2 TRMT13 TPR NUP153 GARS1 MRPL18 LSM5 MEX3A RUVBL1 EXOSC10 EIF3K RBMY1B ATXN1 TEX13A SUGP2 TARS1 RPUSD3 SRRM4 DDX18 IPO4 MTREX EIF3G TARDBP RNASE8 UTP6 EXOSC7 MRPS10 WARS2 RBFOX2 EIF4E PCBP1 WRAP53 REPIN1 OAS3 PUS10 GEMIN7 EIF3E RBM20 SF3B3 ZC3H8 PQBP1 EEF1B2 SEPSECS RPS6 CTIF MRPL45 PDCD7 BZW1 IREB2 SRSF6 RTCB RANBP17 RP9 ASH1L SNRNP27 RPL17 EIF1AY KHSRP RNASEH1 PSTK PNRC2 UPF3A VARS2 EIF5B RRP7A WBP4 FARSA RBMY1E NXF3 INTS5 ZNF239 DDX24 DROSHA NXF2B NOL7 MRPL10 SAFB MRPL16 CHERP DDX39A CCDC86 CNOT6L MPHOSPH10 HNRNPUL2 SMAD9 SPEN TLR7 RPP40 KIN PRORP DNAJC21 QTRT1 DDX43 NSUN4 GAPDH RBMS2 MRM2 PES1 ADAR RBM34 STRBP RPS25 DDX52 PPWD1 UTP14C RBM6 GATB ENDOU RPL32 SNRNP40 SYMPK PNN FCF1 MBNL3 CPSF7 LARS2 NCBP3 PA2G4 SFSWAP MKRN2 RBM33 CAPRIN1 GNL2 MRPL36 MRPL49 AARSD1 NOLC1 PARS2 SNRNP35 TSLIG3A PATL2 MSI1 NXT2 YRDC DQX1 ZC3HAV1L SNW1 UTP11 ATXN2L RPS27L MRPL42 SHQ1 ERAL1 PUS7L EIF4ENIF1 RPL6 RBM12B MRPS35 RNF17 ENDOV RNASE4 RNMT CSDC2 REXO1 RPS16 EPRS1 EDC4 PABPC4 DNAAF6 CRNKL1 IMP4 ELAVL1 ALKBH1 ZNF622 TUT4 LCMT2 PWP2 RPL23A GTPBP10 TSR1 RPP38 RPS7 MRPL12 WDR46 TRIM71 NOP58 ZC3H10 NANOS3 TRMT2B TRMT10C RPS13 PRIM1 EIF2S3 MRPS21 PPARGC1B RPS3 PARN RPS19 RBM43 HEATR1 MARS1 FMR1 RBMX RPP14 PCBP3 RTCA PRPF8 PIH1D1 SON LSM14B RPL19 ELAVL3 WDR12 CWC22 YTHDF2 EXOSC6 LRRFIP2 EIF3H MRPL46 R3HCC1 CMTR2 KPNB1 GTPBP4 HNRNPR DDX21 POLR2F PTGES3L-AARSD1 ANGEL2 XPO5 UBA1 SIDT2 WDR43 SMG8 RSL24D1 ZC3H14 APTX CTU2 NSA2 INTS1 RPL36 RRP1B LARP6 ERI3 SECISBP2L AZGP1 DGCR8 SYNCRIP SNRNP25 OASL IFIH1 RAMAC WDR36 ACIN1 SRRM1 HARS2 RIOK3 CALR TXNL4A ZCCHC3 KGD4 RAE1 NUTF2 ZC3H3 MRPS2 ZNFX1 TSLIG3C CEBPZ YTHDF3 METTL1 BCDIN3D EIF3J MRPS26 MRM1 DHX37 MRPL58 DYNC1H1 EDC3 TENT4B ZRANB2 TIA1 PRKDC DZIP1L SPOUT1 DND1 SNRNP200 CELF5 SRRT RPS19BP1 METTL2B NCBP2L DDX46 EIF2B2 PPIH EIF4A2 AGO1 SMNDC1 CLK3 POLR2H SRP72 NOP14 ESS2 EIF2B1 TDRKH EXOSC3 NOC4L DDX27 PAPOLG PCBP4 LRRFIP1 TERT RNASE13 EIF5 HELZ2 MRPS31 IFIT3 SBDS SNRPB2 SRSF5 CDK5RAP1 NOP56 LARP4 GFM2 MRPL37 EXOSC8 TRMT10B RDM1 TARS3 POLRMT RIOK1 ERI2 API5 POLR2J SUPV3L1 PPP1R8 TSNAX RBM14 CNOT4 EIF2B3 FTO MTO1 SAMHD1 METTL25B FAU DDX60L DAZ2 OAS1 AK6 MRPL1 DNMT3B SRP9 DAZAP1 EBNA1BP2 SAMD4B APOBEC1 TRMT112 RPL11 PTCD3 RRP36 PABPC1L TDRD3 NUDT16L1 NMD3 UPF3B PRDX1 CLASRP NOC3L PELO MPHOSPH6 DEK DZIP1 FASTKD2 MRPS17 A1CF EIF3A HNRNPA3 CWF19L1 ZGPAT BZW2 FASTKD1 ZC3H7B HNRNPDL TEFM NAF1 AARS1 CELF6 G3BP1 MTHFSD TSEN15 ADAD2 DDX23 ZCCHC8 ZFR2 FUBP3 HNRNPCL1 EIF2B5 ZCCHC2 FXR2 NARS1 TNPO2 CELF4 APOBEC3G MRRF NOL11 ERN1 ZCRB1 TRMT11 DDX17 DDX3X AFF4 IPO8 FMC1-LUC7L2 DDX3Y STAU1 RNH1 RBM7 SPATS2 DDX11 EEF1E1 TRNT1 DCP1A RBM27 FAM120A SRP14 ATXN1L RBM5 U2AF2 EIF2A MTIF2 SAFB2 PUF60 ABCE1 NOA1 MAK16 CACTIN BCLAF3 EIF2S2 PPAN CNOT6 AKAP17A RPL10A DCPS SNRNP48 EIF6 NAT10 SLIRP ISY1 DDX1 RBMY1J POP4 ALKBH8 BRCA1 TRMT2A MRPS22 DZIP3 DHX36 TDRD9 CPEB1 RPS14 SMN1 TYW2 WARS1 MRPL35 RNF113B SRBD1 NONO SCAF4 GAR1 TNRC6A TDRD1 RBMX2 MCTS1 DDX19A LUC7L3 BAZ2B QARS1 HNRNPA1 RBM8A CD2BP2 AIMP1 MRPS18A POLR2E EIF2S1 UTP18 HEXIM1 GTPBP3 POLR2J2 RPL39L MRPS14 MVP SMAD1 EIF2S3B BYSL HNRNPUL1 EIF4E1B PHRF1 NXT1 EIF3I HNRNPL USP39 ADAT1 DDX50 EEF1G CPEB2 DDX54 CPSF6 METTL5 DDX10 DHX33 MYEF2 XRN1 GPATCH8 CPSF4 ANGEL1 RPS27A CLK4 PRP4K CDC40 SREK1 INTS12 DHX34 NOVA2 NGDN DDX4 RBM41 NOP10 DDX60 RBM11 RRP15 CTU1 RNASEH2A APEX1 PABPN1 EEF2 DCP1B PUM2 SLC4A1AP RPL5 ELAC2 REXO2 MRPS27 HEXIM2 CNBP RBM3 N4BP1 NHP2 MBNL2 BARD1 NOVA1 AFF3 DHX40 POLR2J3 TSEN2 POLR2A MRPL4 GPATCH4 HNRNPA2B1 TSN CCAR1 SRSF2 DDX56 RPL24 PAIP2B PABPC5 SRFBP1 PRKRA SNUPN RBM18 MEPCE PTGES3 XPO6 THUMPD1 C1QBP RBM38 ENOX1 EIF4A1 C1D THOC1 AKAP8 TARS2 RPL8 XRCC6 YBX2 KHNYN ENOX2 ATXN2 PHF5A PTRH2 DDX41 GEMIN6 RBMY1A1 SNRPA1 RNASE6 MAGOH CCAR2 RBM15B MRPL34 DUS4L MEX3B MBNL1 PHAX RPS9 HNRNPA1L2 BCLAF1 MRPL9 GEMIN5 SUZ12 SFPQ EIF2B4 RCL1 NFX1 RBMXL1 DDX42 DCAF13 NPM1 TRMT1 ANKRD17 UTP14A RPL30 LIN28B SKIC8 RAVER2 MKRN1 RTL3 AQR RPL29 GFM1 R3HCC1L EEF1D ZC3H7A ZFR CPSF1 MRPS23 NOL3 RBM45 ZNF768 NOP2 WDR3 PUM3 INTS3 IGF2BP1 MRPL13 RIOK2 SARNP IMP3 RPS5 HNRNPC RBPMS2 CNOT9 INTS10 HNRNPK CSTF3 CSTF2T RPL27 DDX55 INTS6 PAN2 CDC5L TRMT6 EIF4E2 NSUN7 RC3H1 ELAVL4 AAR2 RPL10L ILF2 EARS2 DYNLL1 ALYREF MTPAP TUT1 LARP1 YTHDC2 SNRPA RNASEH2C UNKL PDCD4 EXOSC4 SUPT5H PSMA1 ZMAT5 RPL13A SARS1 EIF2D DBR1 DUS1L SUB1 SCAF8 MATR3 DHX57 SNU13 HELZ ARL6IP4 MRPL53 WDR83 LSG1 ZCCHC13 RPS4X PARP1 FYTTD1 EIF3B SCAF11 ZFP36 PRPF31 AFF1 DALRD3 ZRSR2 MRPS18C LARP4B RPL12 RPUSD2 ZC3H12B RPL26L1 EIF3D TSEN54 EIF3L CELF2 PAN3 PURA PRPF19 SRSF1 AGFG1 NOL9 CMTR1 SF3B1 GRSF1 PRPF6 GTF2F1 BRIX1 CWC27 CPEB4 UPF1 ZC3H11A NUCLEOLIN C11orf68 SETX METTL2A TAF15 AEN RPS27 MRPS5 RBMXL2 PRPF40A RPF1 HNRNPF RPS23 GNL3L NUFIP1 SUPT4H1 ZCCHC7 DDX59 TRIM56 TSR3 RPS3A BICC1 SRPK2 SRA1 TDRD6 ZMAT2 TRA2B ZC3H18 MRPS7 TRIT1 ABT1 LRPPRC NPM2 RPS15 UTP15 INTS4 RNPC3 PAPOLA ETF1 RBM24 RPS26 TNRC6B IARS1 TYW5 FTSJ3 DUS2 MTRF1 MSL3 SF3B2 SF3B6 CCDC59 UTP23 TRMT44 UTP20 DRG2 YBX1 LIN28A ESRP1 PABPN1L SNRPD3 EWSR1 RPL18 RNASE12 MRPL27 AKAP8L RBM46 RTF1 ZC3HAV1 ZC3H12C PEG10 MEX3D PPIL4 CAPRIN2 CWF19L2 DHX29 RBM47 TSEN34 DKC1 EIF5A MRPS34 POLDIP3 SETD1A MRPL19 HNRNPH3 DAZ3 SAP18 KARS1 SARS2 TRPT1 TIAL1 HNRNPD REXO5 RBM19 MRPS28 UPF2 ZC3HC1 CHTOP INTS7 EIF3C AGO4 HBS1L TOP1 RO60 PRPF38A IFIT1B MRPL52 SWT1 SMG9 MOV10L1 DARS2 CARHSP1 NOL10 SNRPC EFTUD2 SLBP TNPO1 RPP25L EZH2 ELAVL2 DDX51 PNLDC1 TRA2A SRRM2 RNASEK THG1L TARBP2 IPO5 ZCCHC14 AKAP1 IFIT1 PAPOLB ZCCHC9 ESRP2 RPS8 TST POLR1E AIMP2 DHX9 RIDA DAZ1 SMAD3 DHX8 NSUN2 SNRPF CMSS1 URB2 METTL14 DHX35 RNGTT TRNAU1AP TUFM TDRD15 CDK9 MIF4GD RBMY1F DARS1 ESF1 EXOSC2 ZNF106 EXOSC1 PLD6 POLR2B GUF1 DHX32 KHDC1 RPL7 MRPL38 UBAP2L EIF1 NSUN5 MARS2 LAS1L TENT5A RRBP1 HTATSF1 ADARB2 RBM12 METTL3 SMG5 CPSF4L RPS2 ADAT2 AARS2 NOCT PTBP1 PATL1 MRPS16 STAU2 XPO7 TCERG1 SF1 SART3 RBMS1 SLU7 MRPS24 MRPL39 RPL22L1 PSMA6 ZCCHC17 EEF2K CNOT3 SETD1B CRYZ SNIP1 UBAP2 GLE1 EIF4G2 ZMAT3 PARK7 ZNF346 SIDT1 PPIE TRMT10A NOL6 IPO7 BUD13 FASTK PNPT1 EIF1B ZNF385A PINX1 MRPL11 SCAF1 PRPF38B U2AF1 PUM1 GEMIN4 ENDOG IPO13 PRPF40B FARS2 PTRH1 SETD7 TRDMT1 CAVIN1 LARP1B POP5 SNRNP70 RALYL U2AF1L4 PSIP1 NANOS1 MRPL41 SMAD5 PAIP2 EIF2AK4 ASCC1 PCBP2 SRPRA ZNF579 EEF1AKMT2 PUS1 PDE12

Column: ADVS-11-2308115-s001.xlsx-Trans_feature-Unnamed_0; ADVS-11-2308115-s001.xlsx-Trans_feature_pvalue-Unnamed_0
Genes (1490): PAPOLG LRRC47 XRN2 NOC3L EIF3I RPL9 ZC3HC1 XPOT DDX27 SUPV3L1 SLU7 DHX30 TSR1 SNRNP27 MCTS1 DDX47 PRPF38B TRMT13 EIF3A TRMT44 TAF15 IFIT2 PABPN1 SNRPD2 NANOS2 SSB FUBP3 SECISBP2 RBFOX2 DDX17 PCBP2 ENOX2 POLR2B DDX18 MRPL16 RPL24 TRNAU1AP ILF2 MRPL34 PABPN1L PTCD3 EIF1AD XPO1 BZW1 CPSF3 RBFOX1 GRWD1 EIF4G1 MRPL52 INTS8 RTL3 GNL3L EIF4A3 NIFK EIF4A1 RPL4 MRPS21 ADAT2 SNRPE TNPO2 CWF19L2 PIWIL3 MKRN3 ZNF473 HEATR1 DDX21 RPS24 DRG1 PAIP1 CLASRP RPP38 ZMAT2 RPS3A MKRN2 RNASE13 CIRBP NOP58 ZCCHC14 RPS10 MRPL23 POP7 MARF1 THUMPD3 SNRPD1 BUD13 IGF2BP3 RPL10L SMAD7 WDR83 DGCR8 PCBP1 AUH RBM20 TRMT10A API5 TNRC6B LARP4 RPS28 NOP53 HNRNPAB RPLP2 EZH2 APEX1 SON MAGOH RRP1 CPEB2 MRPL38 MTRF1 FASTKD3 MRPL58 RPL12 ALKBH1 ZNF239 RPL22L1 NKRF SMAD3 ADARB2 TXNL4A RBPMS NARS1 CARHSP1 ELAVL4 DDX54 MAZ POP1 EIF2A AK6 INTS12 CWC22 ATXN2 DDX5 STAU2 RRP15 PHRF1 PABPC1 RBMY1B CPSF6 GTPBP2 MRRF TDRD3 RPL18 RSL24D1 PQBP1 RRP8 WDR46 LSM10 RPL36AL RUVBL1 KHDC1 EIF3G ANGEL2 RBM25 HNRNPD RNASE10 AGO4 KAT8 DDX39A SNRNP40 SETD1B TRMT6 RPS2 EIF3C CARS2 ZCCHC17 NUDT16L1 CCNT1 HNRNPM ELAC1 THOC2 C1D MRPL43 PUS3 NOP56 SMAD4 PABPC4 MRPL30 FAM120C EIF1AY AFF3 PTGES3L-AARSD1 MEX3D THG1L RBBP6 NUDT16 ACO1 ISG20 POLR2G ADAD2 CWF19L1 EIF2S1 WDR5 RNASE6 MRPL20 DDX20 MRPL13 SYMPK EIF3L RBM12B MRPL42 WDR43 APOBEC1 EXOSC6 MRPS24 PUS7L TDRD15 FMR1 NUDT21 HEXIM1 TLR7 RBM10 RTCA MRPL15 L1TD1 U2AF1 PTRH1 GPATCH4 ZNF768 SNRPB POLR2J LARP4B RBM38 SARS2 GEMIN4 SNW1 EIF3H BAZ2B THOC6 PABPC5 MRPS18C MRPL10 PTCD1 PUSL1 GEMIN7 ESRP1 PIH1D1 RPL22 RPSA OAS1 PDCD4 MTERF4 MPHOSPH6 URB2 RPS14 IFIT5 RBPMS2 WDR36 SNU13 METTL2B WDR4 AQR CACTIN TOE1 NCBP3 TDRD1 IPO7 KPNB1 RPL14 ERI2 SKIC8 NAT10 WBP4 PURG RBM19 ZCCHC9 GATB TENT2 FUBP1 RBMXL3 BARD1 UTP23 IFIH1 PSPC1 SRSF2 ZRSR2 INTS5 GCFC2 RNASEH2C RNGTT WRAP53 NONO EIF2S3 RPP25L TRDMT1 CELF3 G3BP2 UPF2 ZCCHC24 EEF1G ATXN1L LSM1 LAS1L MEX3C RBM15 NOVA1 HNRNPF MOV10L1 SRSF11 ENOX1 RPL35A SNRPG TTF2 DCP1B PRPF4 EIF4A2 METTL5 RPL41 RBM46 DAZ1 TRMT5 SAFB2 CHERP ZC3HAV1L R3HCC1L RIDA RPF2 PCBP4 SPOUT1 UBA52 MARS1 DDX3X SNRPC EIF1AX RBMY1J TNPO3 ELAC2 DDX52 CMTR1 MRM3 FBLL1 FIP1L1 MTRFR THUMPD2 RPS29 FUS RPS6 RNASE11 C11orf68 MRPS5 SAMHD1 CSTF2T GEMIN2 PRPF39 RPS19BP1 PSTK PRPF8 RPLP1 MRPS12 SPEN QARS1 XPO6 MRPS9 TRMT2B SUPT4H1 SNRNP70 SBDS MRPL47 RPL23A EFL1 MRPS16 NUP153 ZCCHC7 MTHFSD PRKRA METTL2A DHX15 DZIP1 SNRNP48 BZW2 ZC3HAV1 ANGEL1 RBM27 HBS1L AKAP8L PARP4 RBM22 RRP1B CASC3 TIAL1 RPL11 TARS2 UTP14A RBMS2 SUPT6H PUM3 PPIL3 NSRP1 RPP30 NSUN3 RNF17 ERN2 PELO KHSRP MRPS34 PDCD7 CNOT2 MTPAP NOP14 SF3A2 TDRD6 PARP12 SMAD1 EPRS1 LARP1B RBMS1 MRPL22 SCAF11 APOBEC4 TSEN54 PATL1 YBX3 UNKL SRFBP1 PES1 YTHDC2 TCERG1 TSLIG3B CNOT4 SCAF4 IPO5 MRPS31 EIF6 NCBP1 CNOT11 ZNF346 UBAP2 PTBP3 EIF3K BCLAF1 EEF1A2 DUS1L RPS26 R3HDM1 SNUPN RBMXL2 TFIP11 SMG9 MRPL18 LSM8 NOP2 ZFC3H1 NCBP2L NXF2B KRR1 EIF4E2 SRSF7 SUZ12 ZC3H7B HTATSF1 ZC3H14 CHTOP MYEF2 RAVER2 EXOSC2 NR0B1 EIF1 DUS4L PPWD1 MSL3 DENR CAPRIN2 PRDX1 SYNCRIP MRPL17 PINX1 PTCD2 LCMT2 HNRNPA2B1 DRG2 LARS1 IFIT1 HNRNPH2 NYNRIN SPATS2 POLR1G CCDC86 NANOS1 ZFP36L2 MRPL28 ZC3H6 SRRM4 NXF1 GTF2F1 TFB2M SMAD5 DNAAF6 EIF4B RPL10 RPL13 DIS3L2 RPL15 RBM4B DDX46 DZIP3 SMAD6 ZNF106 INTS6 IARS2 TRA2A RBM39 MRPL57 MRPS14 RPUSD4 KHDRBS2 SMG7 UTP14C IPO11 RPS27A EIF2B4 PUS1 MRPS26 ZCRB1 EIF3CL INTS3 BCDIN3D PARK7 RBM42 CCAR1 PRPF19 RAVER1 NXF3 CTU1 HENMT1 AZGP1 HNRNPH1 ESRP2 ABCE1 WDR12 NOC4L GFM1 RNASEL RNASE8 SNRPA1 RPS17 SMG1 SHQ1 TUT4 PCBP3 RPL7 EIF2S3B INTS10 SIDT2 ISG20L2 CDK5RAP1 PHF5A PSMA1 KHDRBS1 NOL11 RPL26 MRPL9 AIMP2 TGS1 GNL3 CSTF2 ELAVL3 PNLDC1 TFB1M UTP11 IREB2 SRA1 RIOK3 DYNC1H1 HELZ DNTTIP2 EIF2AK4 ARL6IP4 HNRNPU ZNF598 DDX50 RNH1 OASL CPEB4 MRPL24 TXNL4B RBM18 RAE1 SLC4A1AP MRPS10 INTS9 DDX28 FASTKD1 PRPF40A TIPARP RANBP17 RPS15A PPIH SART3 TDRD9 RBM41 REPIN1 ZFP36L1 ATXN2L EEF1AKMT2 NOL10 RNASE7 AKAP17A METTL1 ALKBH5 ADAT1 CPSF4L TPR SF3B1 INTS6L CPEB1 HNRNPDL APOBEC3F MRPS28 DHX9 CLK1 LSM11 ARHGEF28 TYW2 NUP42 RPL26L1 PHAX APOBEC3H DDX42 NUFIP2 EXOSC7 MAEL NOB1 RBM5 RC3H1 RPL39L METTL25B RARS2 MRPS30 PRP4K PRPF40B REXO1 ZNHIT6 TDRKH AAR2 SF3B3 RNMT LRRFIP1 HABP4 RPP25 MRPL33 TYW1 POLR2E CSTF1 PTBP1 IPO13 DHX33 GARS1 DHX37 NOL9 ZNF579 SAP18 UBAP2L FARSB SF3A3 CLK2 ZC3H7A PPAN ANKRD17 CTU2 MTREX MRPS27 DIS3L RPL3 DAP3 EIF4G2 ZCCHC13 TSR3 SNRNP25 MKRN1 JAKMIP1 TARDBP SMG5 WDR3 REXO5 RPL30 RPS8 MRPL3 DND1 RBM43 PDE12 RNF113B MBNL1 LUC7L HNRNPL RPL10A RDM1 EARS2 SSU72 PEG10 EXOSC10 APOBEC2 RC3H2 INTS7 MPHOSPH10 INTS1 BRIX1 TSN EIF2B5 NOC2L QTRT1 MAGOHB PYM1 SRSF9 MRTO4 EEF1A1 PA2G4 LIN28B IPO9 PUF60 UTP6 DARS1 MRPS11 NARS2 FARSA URB1 DDX49 RBMY1E G3BP1 ERAL1 N4BP1 DAZ3 XPO4 XRN1 EIF5 CEBPZ TNRC6C MTIF3 RBM6 TEP1 TEFM DAZAP1 SNRPA RPS12 SYF2 CAPRIN1 LSM14B SRBD1 RIOK2 CNOT3 ADAT3 APTX HARS2 PAPOLB NMD3 SCAF8 MBNL2 ELAVL2 MEPCE PATL2 LRPPRC UNK ISY1 STN1 CNOT6L FAU RPLP0 ZC3H12D TOP3B ATXN1 DCP1A RPS13 FXR2 CELF6 DNMT1 MRPL49 PAIP2 SARS1 EIF2D HARS1 NOCT EIF2AK3 LSM12 DDX60 GPATCH8 TARS3 TDRD5 POP4 RPL37 DAZ2 RNASE12 TNPO1 SETD1A MRPS23 RBM48 RARS1 IGF2BP1 AEN METTL3 TBL3 FXR1 EIF2AK2 RBM17 MRPL51 SFSWAP MRPS33 POLR1E FTO RBMY1F POLR2D PRORP DQX1 C1QBP TRIM21 SRRM1 TST PPIL4 UTP18 NSUN6 EED LSM4 MRPL14 CRYZ LSM3 GSPT1 CNOT8 SF3B5 RNASE1 RAMAC MRPL53 PURA MRPS15 DDX24 TIA1 EEF2K DHX29 EIF2AK1 SNIP1 NCBP2 PTGES3 ENDOG TRMT61A RBMX2 ZFR2 METTL14 RPL23 RBM26 RP9 EDC4 ZC3H15 TRPT1 FASTKD4 LSM6 TRNT1 RPS4Y2 PUS10 DIMT1 GTF3A TCOF1 ADAD1 EIF1B RPUSD3 PNO1 GAR1 ENDOU RANBP6 RPS5 CLK4 ERI1 YTHDF3 DDX43 RSRC1 MVP SNRNP35 LIN28A TRMT61B AARSD1 SAFB MRPS25 DDX53 DARS2 TRMT10B SNRPN AGO2 ZNF622 MOV10 LSM7 CMTR2 ZMAT3 CLP1 PUM2 RPL5 MRPL32 AKAP1 CAVIN1 TDRD12 RRP7A UTP3 SRRT DHX38 NPM3 ALYREF TLR3 RPF1 YTHDF2 TDRD10 TARBP2 KARS1 DDX41 ZC3H3 POP5 SART1 EEF1B2 SRP54 EXOSC1 FAM120B EXOSC8 MRPL50 TARS1 REXO4 PARP1 TDRD7 TUT7 NSUN7 RPS21 THOC3 RTCB LARP6 NPM2 PABPC3 MRPL39 RPL27A CWC25 RNPC3 RPL8 AFF1 NOP10 RPUSD1 RBMY1A1 SAMD4B GNL2 RBM28 INTS11 SRSF5 CARS1 RPL17 NGDN DDX59 SRPRA POLR2L R3HDM2 EIF5B ALKBH8 HNRNPA3 FASTK MRPL44 ZFP36 GAPDH TRMT112 SAMD4A OAS2 SND1 RCL1 CELF1 RSL1D1 MBNL3 MTRF1L NOM1 WARS2 DDX51 PUM1 CNOT6 DHX32 ERN1 ERI3 SIDT1 SMN1 CDC5L PLD6 DDX3Y SWT1 HNRNPA1L2 VARS2 ASCC1 LRRFIP2 DDX1 RPS4Y1 RPL32 EEFSEC SLIRP RPL19 EIF5A2 SRP19 RALY RBMXL1 RPP40 ZFR EWSR1 POLR2F THOC5 CCAR2 ANKHD1 A1CF RBMS3 MRPL1 ILF3 IFIT3 DICER1 SMAD2 PPRC1 RRBP1 EXOSC9 GEMIN5 PCF11 PAN3 TENT4B DNAJC17 ZCCHC2 NSUN2 RPS19 EIF5A CELF2 NAA38 TERT PIWIL1 CLK3 U2AF1L4 YARS2 ESS2 PIN4 TRMU TRMT1L RPL36 ZCCHC3 NOP16 MIF4GD CNOT1 RPL18A UBTF AGO3 FBL RNASE2 RBM12 TRA2B ASH1L WARS1 TRIM71 BOLL FASTKD2 PSMA6 CNOT9 FYTTD1 PNRC2 BRCA1 NOA1 MRPL40 SRSF3 RPS7 MRPS2 PPARGC1B DDX19A POLR2J3 URM1 MRPL27 PRKDC SARNP RPS25 SF3A1 RBM7 XPO5 CPSF4 THOC1 ZNFX1 KHDC1L OAS3 RRP9 ZC3H12A AARS2 RNASEH1 RPS27 YRDC ESF1 ZNF385A LARP1 RBM11 REXO2 EEF1D RTF1 TUT1 CPSF1 MRPL41 GUF1 DUSP11 DDX23 TRUB2 DUS2 RPS16 SF1 EIF3J GTPBP4 IGHMBP2 ADARB1 TRMT11 PAN2 MTIF2 DDX10 ABT1 SMG6 SRP9 ZC3H10 DHX8 PRPF6 EIF2B2 RPL35 SRRM2 AIMP1 MATR3 EIF4ENIF1 ZC3H12B CWC27 RPL6 DDX25 QKI MRPL19 MRPL55 TYW5 FAM120A CNP PSIP1 PRIM1 EXOSC3 SRP14 MRPL46 EIF4E3 RBM47 TSEN34 NHP2 FTSJ3 IMP4 UPF3A KIN DHX35 SERBP1 CTIF NOLC1 EIF3M RPL3L TSLIG3A DHX57 RPL31 RBM3 SFPQ SCAF1 USB1 RPS15 MTO1 PTBP2 SNRPF CPSF2 SLBP STRBP INTS4 UPF1 U2SURP TRIM25 GEMIN8 RNASE9 MECP2 MRPS35 DUS3L TEX13A PURB PABPC1L MRPL11 POLR2A PLRG1 CSDE1 DZIP1L EIF4E SRP72 TRUB1 KHDRBS3 ZC3H18 NSA2 MRPS7 SNRNP200 TRIT1 HINT3 RPL29 SECISBP2L RRP36 ELAVL1 RBM24 SF3B6 SLTM SETX TYW3 PTRH2 SRSF12 FMC1-LUC7L2 GLE1 EEF1E1 CALR DYNLL1 SMAD9 DKC1 TRIM56 CCNT2 THRAP3 BICC1 GTPBP10 HNRNPR RBM44 TARBP1 MRPL54 ZC3H11A RUVBL2 PPARGC1A HNRNPK RPL28 EDC3 TRMT1 NXT2 MARS2 LSM5 HNRNPLL RNPS1 SETD7 RPL34 EXOSC5 BYSL PARS2 ZC3H4 MRPL21 DAZ4 RNASEH2A SEPSECS PRPF38A MRPL4 RRP12 RPP14 SRSF4 TSR2 CCDC59 RNASEK MEX3B APOBEC3G RBM15B CNBP KHNYN ZCCHC8 MRM1 PPIE SUPT5H TENT4A USP10 USP39 RPL21 MRPS17 RBM34 IMP3 TLR8 ACIN1 ZC3H8 SPATS2L PNN TENT5A SF3B4 ZC3H13 RIOK1 DDX56 DHX36 MRPL37 POLR2J2 YBX1 HELZ2 EIF3B AGFG1 RPS27L HNRNPA0 PABPC4L IPO8 AGO1 SMNDC1 BAZ2A DDX55 CD2BP2 DCAF13 LSG1 SNRPB2 QTRT2 PNPT1 RNASET2 DNAJC21 CELF5 DAZL NAF1 RBM8A FARS2 RPUSD2 GTPBP3 RPS9 DDX60L EXO1 SF3B2 CELF4 RAN MRPL35 SRSF6 RPL27 NOL3 SMN2 RNASEH2B NSUN5 CANX DROSHA TSNAX RPL7L1 NOL6 RRS1 PUS7 DDX31 MRM2 TSEN15 CPEB3 XRCC6 RPS20 ZRANB2 HNRNPC SNRPD3 CDK9 MSI1 PRPF18 FASTKD5 NUCLEOLIN LONP1 UTP20 LARP7 DCP2 ADAR ZNF326 BMS1 NSUN4 IPO4 STRAP YARS1 HNRNPA1 RBM33 RBM45 AFF4 EFTUD2 DCPS INTS2 POLRMT EIF2B3 GPATCH1 TSEN2 SREK1 LUC7L3 XPO7 NOL8 RPS23 MRPS22 EIF4E1B LARS2 ZMAT5 SRP68 TUFM THUMPD1 MRPL2 ZNF638 PPP1R8 EEF2 KGD4 HNRNPUL1 AKAP8 RPL38 NUTF2 RNASE4 PWP2 NXT1 IGF2BP2 HNRNPH3 SUB1 YTHDF1 CDC40 MRPL12 RBM23 DHX40 MTFMT EIF2S2 GATC TOP1 ENDOV PRPF31 POLR2I PIWIL2 DHX34 GTPBP1 DDX4 EIF3E NOL7 DDX11 AARS1 MEX3A HNRNPCL1 MAK16 MRPL45 ZC3H12C RPL39 DALRD3 CNOT10 RPS3 RIGI CNOT7 CRNKL1 CALR3 HEXIM2 EIF2B1 RBMY1D NFX1 EIF3D CPSF7 UHMK1 UTP15 ANG RNF113A NOP9 YBX2 SRPK2 CMSS1 MSI2 DIS3 MRPS6 DBR1 POLR2K IARS1 NPM1 HNRNPUL2 PAIP2B CSDC2 NIP7 GFM2 RPL13A THOC7 MRPS18A GEMIN6 U2AF2 RPS4X DEK SMG8 NUFIP1 RANBP2 IFIT1B EXOG MRPL36 ZGPAT UBA1 QRSL1 POLDIP3 RO60 TFAM RALYL HDLBP PIWIL4 NOVA2 TRMT2A STAU1 MRPL48 ETF1 TSLIG3C EIF4G3 RBM4 RBM14 RPL37A DNMT3B PARN RNASE3 EXOSC4 XAB2 RPS11 EBNA1BP2 SRSF1 PDCD11 TRMT10C TSFM UPF3B FCF1 DNAAF2 TNRC6A PAPOLA SUGP1 R3HCC1 PTRHD1 RBMX POLR2H GRSF1 EIF5AL1 CSTF3 SUGP2 BCLAF3 NANOS3
